Paper: PMC11237950
Source: Rummagene, which extracts columns of genes from supplementary tables. Genes are given as human symbols even where the study used another organism, and not in the table's order.

Column: mmc1.xlsx-Supplementary_table_2-Supplementary_table_2_Genes_of_12_PCD
Genes (559): ABL1, ACAA2, ACKR3, ACVR1, ACVR1B, ADORA1, AEN, AGT, AGTR2, AIFM1, AKT1, ANXA6, APAF1, APPL1, AR, ARHGEF2, ARL6IP5, ARMC10, ARRB2, ASAH2, ATF3, ATF4, ATM, ATP2A1, ATP2A3, ATP5IF1, AVP, BAD, BAG3, BAG5, BAG6, BAK1, BAX, BBC3, BCAP31, BCL10, BCL2, BCL2A1, BCL2L1, BCL2L10, BCL2L11, BCL2L12, BCL2L14, BCL2L2, BCL3, BCLAF1, BDKRB2, BDNF, BECN1, BID, BIK, BIRC6, BMF, BMP4, BMP5, BMPR1B, BNIP3, BNIP3L, BOK, BRCA1, BRCA2, BRSK2, BTK, CAAP1, CASP1, CASP10, CASP12, CASP2, CASP3, CASP4, CASP5, CASP8, CASP8AP2, CASP9, CAV1, CCAR2, CCK, CD14, CD24, CD27, CD28, CD38, CD3E, CD44, CD5, CD70, CD74, CDIP1, CDKN1A, CDKN2D, CEBPB, CFLAR, CHAC1, CHCHD10, CHEK2, CIB1, CIDEB, CLU, COA8, COL2A1, CRADD, CREB3, CREB3L1, CRH, CRIP1, CSF2, CSNK2A1, CSNK2A2, CTH, CTNNA1, CTSC, CTTN, CUL1, CUL2, CUL3, CUL4A, CUL5, CX3CL1, CX3CR1, CXCL12, CYLD, CYP1B1, DAB2IP, DAP, DAP3, DAPK1, DAPK2, DAPK3, DAPL1, DAXX, DBH, DCC, DDIAS, DDIT3, DDIT4, DDX3X, DDX47, DDX5, DEDD, DEDD2, DELE1, DEPTOR, DIABLO, DIDO1, DNAJA1, DNAJC10, DPF2, DYRK2, E2F1, E2F2, EDA2R, EIF2AK3, ELL3, ENO1, EP300, EPHA2, EPO, ERBB3, ERCC6, ERN1, ERN2, ERO1A, ERP29, EYA1, EYA2, EYA3, EYA4, FADD, FAF1, FAIM, FAIM2, FAM162A, FAS, FASLG, FASTK, FBH1, FBXW7, FEM1B, FGA, FGB, FGF10, FGFR1, FGFR3, FGG, FHIT, FIGNL1, FIS1, FNIP2, FSTL1, FXN, FYN, FZD9, G0S2, GABARAP, GATA1, GATA4, GCLM, GDNF, GFRAL, GGCT, GHITM, GNA12, GNA13, GPER1, GPX1, GRINA, GSDME, GSK3A, GSK3B, GSKIP, GSTP1, GZMB, HDAC1, HERPUD1, HGF, HIC1, HIF1A, HINT1, HIP1, HIP1R, HIPK1, HIPK2, HMGB2, HMOX1, HNRNPK, HRAS, HRK, HSPA1A, HSPA1B, HSPB1, HTRA2, HYAL2, HYOU1, ICAM1, IFI16, IFI27, IFI27L1, IFI27L2, IFI6, IFNB1, IFNG, IGF1, IKBKE, IL12A, IL19, IL1A, IL1B, IL2, IL20RA, IL33, IL4, IL6R, IL7, INCA1, ING2, ING5, INHBA, INHBB, INS, ITGA6, ITGAM, ITGAV, ITM2C, ITPR1, ITPRIP, IVNS1ABP, JAK2, JMY, JUN, KDM1A, KITLG, KRT18, KRT8, LCK, LGALS12, LGALS3, LRRK2, LTBR, LY96, MADD, MAEL, MAGEA3, MAP2K5, MAPK7, MAPK8, MAPK8IP1, MAPK8IP2, MAPK9, MARCHF7, MAZ, MCL1, MDM2, MELK, MFF, MIF, MKNK2, MLH1, MMP9, MNT, MOAP1, MPV17L, MSH2, MSH6, MSX1, MUC1, MUL1, MYBBP1A, NACC2, NANOS3, NBN, NCK1, NCK2, NDUFA13, NDUFS3, NFATC4, NFE2L2, NGF, NGFR, NHERF1, NKX3-1, NLE1, NME5, NMT1, NOC2L, NOG, NOL3, NONO, NOS3, NOX1, NR4A2, NUPR1, OPA1, P2RX4, P2RX7, P4HB, PAK2, PAK5, PARK7, PARP1, PARP2, PAWR, PCGF2, PDCD10, PDCD5, PDCD6, PDIA3, PDK1, PDK2, PDPK1, PDX1, PEA15, PELI3, PERP, PF4, PHIP, PHLDA3, PIAS4, PIDD1, PIH1D1, PINK1, PLAGL2, PLAUR, PLEKHF1, PLSCR3, PMAIP1, PML, POLB, POU4F1, POU4F2, PPARD, PPIA, PPIF, PPM1F, PPP1CA, PPP1R13B, PPP1R15A, PPP2R1B, PPP3CC, PPP3R1, PRDX2, PRELID1, PRKCA, PRKCD, PRKDC, PRKN, PRKRA, PRODH, PSEN1, PSMD10, PSME3, PTEN, PTGIS, PTH, PTPN1, PTPN2, PTPRC, PTTG1IP, PYCARD, QARS1, RACK1, RAF1, RB1, RB1CC1, RBCK1, RELA, RET, RFFL, RHOT1, RHOT2, RIPK1, RIPK3, RNF183, RNF186, RNF34, RNF41, RPL11, RPL26, RPS27L, RPS3, RPS6KB1, RPS7, RRP8, RTKN2, RTL10, S100A8, S100A9, SCG2, SCN2A, SCRT2, SELENOK, SELENOS, SENP1, SEPTIN4, SERINC3, SERPINE1, SFN, SFPQ, SFRP1, SFRP2, SGMS1, SGPL1, SGPP1, SH3RF1, SHH, SHISA5, SIAH1, SIAH2, SIRT1, SIVA1, SKIL, SLC25A5, SLC35F6, SMAD3, SNAI1, SNAI2, SNW1, SOD1, SOD2, SORT1, SP100, SRC, SRPX, SST, SSTR3, STK11, STK24, STK25, STK3, STK4, STRADB, STX4, STYXL1, SYVN1, TAF9, TAF9B, TCF7L2, TERT, TFDP1, TFDP2, TFPT, TGFB1, TGFB2, TGFBR1, THBS1, TICAM1, TICAM2, TIMM50, TIMP3, TLR3, TLR4, TM2D1, TMBIM1, TMBIM6, TMC8, TMEM102, TMEM109, TMEM117, TMEM14A, TMEM161A, TNF, TNFAIP3, TNFRSF10A, TNFRSF10B, TNFRSF10C, TNFRSF12A, TNFRSF1A, TNFRSF1B, TNFRSF25, TNFSF10, TNFSF12, TOPORS, TP53, TP53BP2, TP63, TP73, TPD52L1, TPT1, TRADD, TRAF1, TRAF2, TRAF7, TRAP1, TRIAP1, TRIB3, TRIM39, TXNDC12, TYROBP, UACA, UBB, UBE2K, UBE4B, UBQLN1, UMOD, UNC5B, URI1, USP28, USP47, VDAC2, VNN1, WDR35, WNT4, WWOX, XBP1, YAP1, YBX3, YWHAB, YWHAE, YWHAG, YWHAH, YWHAQ, YWHAZ, ZC3HC1, ZDHHC3, ZMYND11, ZNF205, ZNF385A, ZNF385B, ZNF622, ZSWIM2

Column: mmc1.xlsx-Supplementary_table_2-Unnamed_1
Genes (51): AIM2, BAK1, BAX, CASP1, CASP3, CASP4, CASP5, CASP6, CASP8, CASP9, CHMP2A, CHMP2B, CHMP3, CHMP4A, CHMP4B, CHMP4C, CHMP6, CHMP7, CYCS, ELANE, GPX4, GSDMA, GSDMB, GSDMC, GSDMD, GSDME, GZMB, HMGB1, IL18, IL1A, IL1B, IL6, IRF1, IRF2, NLRC4, NLRP1, NLRP2, NLRP3, NLRP6, NLRP7, NOD1, NOD2, PJVK, PLCG1, PRKACA, PYCARD, SCAF11, TIRAP, TNF, TP53, TP63

Column: mmc1.xlsx-Supplementary_table_2-Unnamed_2
Genes (84): ABCC1, ACACA, ACO1, ACSF2, ACSL1, ACSL3, ACSL4, ACSL5, ACSL6, AIFM2, AKR1C1, AKR1C2, AKR1C3, ALOX12, ALOX15, ALOX5, ATG5, ATG7, ATP5MC3, BACH1, CARS1, CBS, CD44, CHAC1, CISD1, CP, CRYAB, CS, CYBB, DPP4, EMC2, FADS2, FANCD2, FDFT1, FTH1, FTL, FTMT, G6PD, GCLC, GCLM, GLS2, GOT1, GPX4, GSS, HMGCR, HMOX1, HSBP1, HSPB1, IREB2, KEAP1, LPCAT3, MAP1LC3A, MT1G, NCOA4, NFE2L2, NFS1, NOX1, NQO1, OTUB1, PCBP1, PCBP2, PEBP1, PGD, PHKG2, PRNP, PROM2, RPL8, SAT1, SAT2, SLC11A2, SLC1A5, SLC39A14, SLC39A8, SLC3A2, SLC40A1, SLC7A11, SQLE, STEAP3, TF, TFRC, TP53, VDAC2, VDAC3, ZEB1

Column: mmc1.xlsx-Supplementary_table_2-Unnamed_3
Genes (358): ABL1, ABL2, ACER2, ADRA1A, ADRB2, AKT1, AMBRA1, ATF6, ATG101, ATG13, ATG14, ATG2A, ATG2B, ATG5, ATG7, ATM, ATP13A2, ATP6V0A1, ATP6V0A2, ATP6V0B, ATP6V0C, ATP6V0D1, ATP6V0D2, ATP6V0E1, ATP6V0E2, ATP6V1A, ATP6V1B1, ATP6V1B2, ATP6V1C1, ATP6V1C2, ATP6V1D, ATP6V1E1, ATP6V1E2, ATP6V1G1, ATP6V1G2, ATP6V1H, AUP1, BAD, BAG3, BCL2, BCL2L11, BECN1, BMF, BNIP3, BNIP3L, BOK, C9orf72, CALCOCO2, CAMKK2, CAPN1, CAPNS1, CASP1, CASP3, CDC37, CDK5, CDK5R1, CHMP4A, CHMP4B, CISD2, CLEC16A, CLN3, CLU, CPTP, CSNK2A2, CTSA, CTTN, DAP, DAPL1, DCN, DDIT3, DDRGK1, DEPDC5, DEPP1, DHRSX, DNM1L, DRAM1, DRAM2, EEF1A1, EEF1A2, EIF2AK4, EIF4G1, EIF4G2, ELAPOR1, EP300, EPM2A, ERCC4, ERN1, EXOC1, EXOC4, EXOC7, EXOC8, FBXL2, FBXO7, FBXW7, FEZ1, FEZ2, FLCN, FOXK1, FOXK2, FOXO1, FOXO3, FTH1, FTL, FYCO1, FZD5, GAPDH, GBA1, GFAP, GNAI3, GOLGA2, GPR137, GPR137B, GPSM1, GSK3B, HAX1, HDAC6, HERC1, HGF, HIF1A, HMGB1, HMOX1, HSP90AA1, HSPA8, HSPB1, HSPB8, HTR2B, HTRA2, HUWE1, IFI16, IFNG, IKBKG, IL10, IL10RA, IL4, IRGM, ITPR1, KAT5, KDM4A, KDR, KEAP1, KIF25, KLHL22, KLHL3, LACRT, LAMP1, LAMP2, LAMP3, LAMTOR1, LAMTOR2, LAMTOR3, LAMTOR4, LAMTOR5, LARP1, LEP, LEPR, LGALS8, LRRK2, LRSAM1, LZTS1, MAP1LC3A, MAP1LC3B, MAP1LC3C, MAP3K7, MAPK15, MAPK3, MAPK8, MAPT, MCL1, MEFV, MET, MFN2, MFSD8, MID2, MLST8, MT3, MTCL1, MTCL2, MTCL3, MTDH, MTM1, MTMR3, MTMR4, MTMR8, MTMR9, MTOR, NCOA4, NEDD4, NLRP6, NOD1, NOD2, NPC1, NPRL2, NRBP2, NUPR1, OPTN, ORMDL3, OSBPL7, PAFAH1B2, PARK7, PHB2, PHF23, PIK3C2A, PIK3C3, PIK3CA, PIK3CB, PIK3R2, PIM2, PINK1, PIP4K2A, PIP4K2B, PIP4K2C, PJVK, PLEKHF1, PLK2, PLK3, POLDIP2, PRKAA1, PRKAA2, PRKAB1, PRKAB2, PRKACA, PRKAG1, PRKAG2, PRKAG3, PRKD1, PRKN, PSAP, PTPN22, PYCARD, QSOX1, RAB3GAP1, RAB3GAP2, RAB7A, RAB8A, RALB, RASIP1, RB1CC1, RETREG1, RETREG3, RHEB, RIPK2, RMC1, RNF152, RNF41, RNF5, ROCK1, RPTOR, RRAGA, RRAGB, RRAGC, RRAGD, RUBCN, RUFY4, SCFD1, SCOC, SEC22B, SESN1, SESN2, SESN3, SH3BP4, SH3GLB1, SIRT1, SIRT2, SLC38A9, SLC6A11, SMCR8, SMG1, SNCA, SNRNP70, SNX32, SNX5, SNX6, SPTLC1, SPTLC2, SQSTM1, SREBF1, SREBF2, STAT3, STBD1, STING1, STK11, STUB1, SUPT5H, SVIP, SYNPO2, TAB2, TAB3, TBC1D14, TBC1D25, TBK1, TEX264, TFEB, TICAM1, TIGAR, TLK2, TMEM150A, TMEM150B, TMEM150C, TMEM39A, TMEM39B, TMEM59, TOMM7, TP53, TP53INP1, TP53INP2, TPCN1, TPCN2, TREM2, TRIB3, TRIM13, TRIM14, TRIM21, TRIM22, TRIM27, TRIM34, TRIM38, TRIM5, TRIM6, TRIM65, TRIM68, TRIM8, TRIML1, TRIML2, TSC1, TSC2, TSPO, UBA5, UBQLN1, UBQLN2, UBQLN4, UCHL1, UFC1, UFL1, UFM1, ULK1, USP10, USP13, USP30, USP33, USP36, UVRAG, VDAC1, VPS13C, VPS13D, VPS26A, VPS26B, VPS35, WAC, WASHC1, WDFY3, WDR24, WDR41, WDR6, WDR81, WIPI2, ZC3H12A, ZKSCAN3, ZMPSTE24

Column: mmc1.xlsx-Supplementary_table_2-Unnamed_4
Genes (92): AIFM1, ALOX15, BAX, BCL2, BID, BIRC2, BIRC3, CAMK2B, CAPN1, CAPN2, CASP1, CASP8, CFLAR, CHMP1A, CHMP2A, CHMP2B, CHMP4A, CHMP4B, CHMP4C, CHMP5, CHMP6, CHMP7, CYBB, CYLD, DNM1L, EIF2AK2, FADD, FAF1, FAS, FASLG, FTH1, FTL, GLUD1, GLUD2, HMGB1, IFNAR1, IFNAR2, IFNB1, IFNG, IFNGR1, IFNGR2, IL1A, IL1B, IRF9, JAK1, JAK2, JAK3, MAPK8, MLKL, NLRP3, PARP1, PGAM5, PLA2G4A, PPIA, PPID, PYCARD, RBCK1, RIPK1, RIPK3, RNF31, SHARPIN, SMPD1, SPATA2, SQSTM1, STAT1, STAT2, STAT3, STAT4, STAT5A, STAT5B, STAT6, TICAM1, TLR3, TLR4, TNF, TNFAIP3, TNFRSF10A, TNFRSF10B, TNFRSF1A, TNFSF10, TRADD, TRAF2, TRAF5, TRPM7, TYK2, USP21, VDAC1, VDAC2, VDAC3, VPS4A, XIAP, ZBP1

Column: mmc1.xlsx-Supplementary_table_2-Unnamed_5
Genes (14): ATP7A, ATP7B, CDKN2A, DLAT, DLD, FDX1, GCSH, GLS, LIAS, LIPT1, MTF1, PDHA1, PDHB, SLC31A1

Column: mmc1.xlsx-Supplementary_table_2-Unnamed_6
Genes (6): ADPRS, AIFM1, HSPA1A, MIF, OGG1, RNF146

Column: mmc1.xlsx-Supplementary_table_2-Unnamed_7
Genes (12): ATG5, ATG7, BECN1, CDC42, CDH1, CTNNA1, CYBB, MYH14, RHOA, RNF146, RUBCN, UVRAG

Column: mmc1.xlsx-Supplementary_table_2-Unnamed_8
Genes (7): CAMP, ELANE, MIA, MMP1, MPO, PADI4, SLC8A1

Column: mmc1.xlsx-Supplementary_table_2-Unnamed_9
Genes (213): ABCA2, ABCB9, ACP2, ACP5, ADGRE2, AGA, AP1B1, AP1G1, AP1M1, AP1M2, AP1S1, AP1S2, AP1S3, AP3B1, AP3B2, AP3D1, AP3M1, AP3M2, AP3S1, AP3S2, AP4B1, AP4E1, AP4S1, ARF1, ARL8B, ARSA, ARSB, ARSG, ASAH1, ATP10B, ATP13A2, ATP6AP1, ATP6V0A1, ATP6V0A2, ATP6V0A4, ATP6V0B, ATP6V0C, ATP6V1H, BLK, BLOC1S1, BLOC1S2, BORCS5, BORCS6, BTK, CBL, CD164, CD300A, CD63, CD68, CD84, CHGA, CLN3, CLN5, CLNK, CLTA, CLTB, CLTC, CLTCL1, CLU, CPLX2, CTNS, CTSA, CTSB, CTSC, CTSD, CTSE, CTSF, CTSG, CTSH, CTSK, CTSL, CTSO, CTSS, CTSV, CTSW, CTSZ, DEF8, DNASE2, DNASE2B, ENTPD4, FER, FERRY3, FES, FGR, FLCN, FTL, FUCA1, GAA, GAB2, GALC, GALNS, GATA2, GBA1, GCC2, GGA1, GGA2, GGA3, GLA, GLB1, GM2A, GNPTAB, GNPTG, GNS, GUSB, HDAC6, HEXA, HEXB, HGS, HGSNAT, HMOX1, HPS6, HSPA8, HYAL1, IDS, IDUA, IGF2R, IL13, IL13RA2, IL4, IL4R, KIF1B, KIT, KXD1, LAMP1, LAMP2, LAMP3, LAMTOR1, LAPTM4A, LAPTM4B, LAPTM5, LAT, LAT2, LGALS9, LGMN, LIPA, LRRK2, LYN, M6PR, MAN2B1, MANBA, MAP6, MCOLN1, MFSD8, MILR1, MRGPRX2, MT3, MYH9, NAGA, NAGLU, NAGPA, NAPSA, NCOA4, NDEL1, NEDD4, NEU1, NPC1, NPC2, NR4A3, PDPK1, PIK3C3, PIK3CD, PIK3CG, PIP4K2A, PIP4K2B, PIP4P1, PLA2G15, PLA2G3, PLEKHM1, PLEKHM2, PPT1, PPT2, PSAP, PSAPL1, PTGDR, PTGDS, RAB34, RAB3A, RAB7A, RAC2, RUBCNL, S100A13, SCARB2, SGSH, SLC11A1, SLC11A2, SLC17A5, SMPD1, SNAP23, SNAPIN, SNX16, SNX4, SORL1, SORT1, SPAG9, SPHK2, SQSTM1, STXBP1, STXBP2, SUMF1, SYK, SYTL4, TCIRG1, TFEB, TMEM106B, TPP1, TSLIG3A, UNC13D, VAMP7, VAMP8, VPS33A, VPS33B, VPS4A, ZFYVE16

Column: mmc1.xlsx-Supplementary_table_2-Unnamed_10
Genes (5): CA9, CHUK, IKBKB, IKBKG, RELA
